Source: Rummagene, which extracts columns of genes from supplementary tables. Genes are given as human symbols even where the study used another organism, and not in the table's order.

Genes (16): CDK1, CDKN1A, DNMT1, FLG, GRHL1, GRHL3, IVL, KLF4, KRT1, KRT10, LCE3D, MAF, MAFB, NSUN2, RPL32, ZNF750
Column: gkae1097.nxml--Gene

Paper: PMC11662651
